Paper: PMC5698416
Gene lists read by software from the paper's tables and supplementary files (Rummagene). Names were converted to human gene symbols, whatever the organism studied; row order is not kept.

Column: 41598_2017_Article_16041.nxml--Protein
Caption: were observed in both HS and FCD patients as compared to non-epileptic controls (Table **2**)  Protein levels of inflammatory molecules (pg/ml) in the study and control groupsGroup 1 vs Group 2IL1βIL1RaIL6IL10CCL3CCL4TNFαVEGF
Genes (5): CCL3 CCL4 IL10 IL6 VEGFA
